Paper: PMC5041982
Gene lists read by software from the paper's tables and supplementary files (Rummagene). Names were converted to human gene symbols, whatever the organism studied; row order is not kept.

Column: oncotarget-07-26307.nxml--Gene
Caption: To determine the effect of C188-9 treatment on STAT**3**  Known STAT3/1 regulated genes regulated by C188-9 treatment of UM-SCC-17B xenografts in nude miceSPOCK3SFRP1UPK1BSCARA3CALML3MMP10SLPICCND3IFIT1ISG15NNMTOAS1IFI6USP18MX1OAS2IFI27DDX58CLUSERPINB3IFITM1IFI35PSMB9IFITM3OASLIFIT3IFI44LPLSCR1MX2HERC5IRF7IFI44TRIM22SAMD9SP110HERC6IFIT5UBE2L6PCDH17CCNA1IFIT2EPSTI1BATF2CMPK2GBP1TYMPLY6EKRT15NPTX2SLC2A3CCL2PTGS2ANPEPIGFBP3CXCL3TNCAKAP12CXCL2SMAD9THBS1CCL20IER3FOSVEGFAEGR1NEDD9ATF3FOSBPHLDA1EREGNOTCH4NR4A2STC1SLC4A7ADMCOL5A1SLC2A1VLDLRPDK1SERTAD2HK2NAV1SLC7A11HSPG2TGFBR3ALDH3A1NRP2COL16A1CYP1B1DYNC1H1
Genes (90): CCND3 EGR1 SCARA3 STC1 PCDH17 CCNA1 TGFBR3 OASL SLC4A7 IFI35 FOSB OAS2 NOTCH4 NR4A2 SLC2A3 ANPEP SFRP1 VLDLR PDK1 ADM OAS1 IFI27 CLU MX1 IFI6 IFITM1 CCL2 SLC7A11 LY6E SLPI IGFBP3 DYNC1H1 EREG RIGI IFITM3 IRF7 SERPINB3 BATF2 IER3 CALML3 SERTAD2 NPTX2 NNMT SAMD9 IFIT1 PTGS2 NRP2 HSPG2 KRT15 CYP1B1 EPSTI1 IFI44L IFIT2 HERC5 GBP1 IFI44 CXCL2 ATF3 SPOCK3 COL16A1 NEDD9 TYMP SLC2A1 PLSCR1 PSMB9 HK2 CMPK2 UBE2L6 VEGFA IFIT5 PHLDA1 UPK1B HERC6 SMAD9 USP18 MMP10 IFIT3 ALDH3A1 AKAP12 CCL20 NAV1 MX2 TNC COL5A1 THBS1 FOS CXCL3 SP110 TRIM22 ISG15
